Paper: PMC9863211
Source: Rummagene, which extracts columns of genes from supplementary tables. Genes are given as human symbols even where the study used another organism, and not in the table's order.

Column: 40001_2023_993_MOESM2_ESM.xlsx-Sheet1-Table_S2_807_URGs
Caption: The iUUCD **2**  Additional file 2: Table S2. 807 URGs
Genes (794): FBXO31, TRIM34, BRCA1, MYLIP, RNF19B, AHR, STAM, HUWE1, ATXN3L, USP54, FBXO22, DCUN1D1, G2E3, RNF135, WDR76, NCF4, UBD, UBA6, BIRC7, FBXO25, TRIM6-TRIM34, CBLC, KMT2A, TOM1L1, TRIM71, UHRF2, TRIM65, TRPC4AP, FBXO7, PSMD7, RNF186, TOM1, IRF2BPL, CBLL1, FBXW5, OTUB1, USP17L2, ISG15, TAB3, ANAPC5, USP44, ANAPC2, TRAF2, RNF208, KEAP1, RNF217, SENP7, UBXN11, RNF5, EPN1, ASB2, CBLB, UBAP2, BRAP, CUL9, HECTD4, RNF113B, EED, RFWD3, RNF168, RNF113A, MIB2, DTX1, ING1, RNF182, STAMBPL1, RBBP6, TRIM6, DTX3, TRIM72, DCAF12, FBXW10, UBAC1, KCTD6, FUS, USP36, MGRN1, NEDD4, UBR4, KCTD11, NBR1, RC3H2, SIAH2, DCAF1, UBE2J2, REV1, FBXW8, USP7, MINDY2, TRIM9, UBE2D1, ASB1, WDR5, RCHY1, CCNF, OPTN, USP29, UIMC1, UBOX5, NSFL1C, TRIM24, FBXO3, TRIM8, RNF185, RNF25, RNF103, KATNB1, RMND5B, TAF5, PEX12, RAB40C, CDC23, SENP5, FBXO40, ING4, TAF1D, ARIH1, HACE1, SKIC8, WWP2, TRIM25, CNOT4, COP1, TBL1X, FAAP20, RNF13, OTUD7B, RNF170, UBQLN2, USP37, ATG3, RASD2, TOLLIP, TRIM39, RBX1, HERPUD1, USP27X, OTUD7A, FBXO33, CYLD, TLE2, PIAS2, WDR82, TRAF6, USP25, RING1, PARD6B, USP6, FBXL2, RNF126, OTUD4, N4BP2, CUL4A, KLHL17, FZR1, RWDD3, UCHL3, OTUD6B, ZSWIM2, GCH1, MED8, TRAIP, DCAF11, NSMCE2, ANAPC10, RNF146, ELOC, BIRC6, AIRE, USP8, TRIM38, DCUN1D2, RNF220, KLHL41, USP43, TRIM13, WSB2, LATS2, TOPORS, RNF167, SENP3, FBXW7, MKRN1, UBE2C, USP45, UBE2V1, ZNRF3, UBE2E2, NOSIP, PPIL2, USP47, TNIP1, HECW2, WDTC1, FBXL4, NEURL1B, BCL6B, MNAT1, FBXW11, STAMBP, PELI2, MID1, SAE1, FBXO11, PWP1, RNF40, HLTF, MARK2, SIK1, EPS15L1, EPN3, UBE2Q1, FBXO32, USP24, RHOBTB1, UBE2F, ZFAND5, PSMD14, XIAP, DDB1, RNF6, INPPL1, USP39, CUL5, RHOBTB3, ATG10, TRIP12, UFL1, TRIM44, HERC2, TMEM129, UBE3B, TRIM21, RAD18, DNAJC2, WRNIP1, KLHL13, MALT1, NSMCE1, MINDY1, COMMD3-BMI1, BTBD9, MINDY4, SIAH1, GRWD1, TRIM2, CBL, ZRANB1, NPLOC4, NEURL2, CDC20, ATG16L1, LRRC41, PIAS1, TRIM23, WDR59, SMURF1, PSEN1, SMURF2, RNF4, KLHL42, SOCS2, OTUB2, CDC34, TRIM51, ARNT, USP12, USPL1, RNF24, FBH1, RNF144A, EPN2, TRIM27, CCNB1IP1, MARK4, LRR1, FANCL, BRSK2, UBE2E1, RAG1, UFD1, NLE1, FBXO28, SENP2, PSMD4, TRIM11, WDR48, UBTD2, WWP1, MAP1LC3A, DTX2, TRIM35, LRSAM1, SART1, ANKRD13B, ARIH2, CRBN, ZC3H12A, BMI1, PCGF3, MIDN, USP5, RBBP7, UBE2N, SH3RF1, DNAJB2, TRIM46, DCAF7, USP46, HECTD2, TSG101, TRIM32, SKP2, KLHL8, PCGF2, ASB6, USP9Y, OSTM1, ZMIZ2, UBE2G2, NEDD8, BAP1, BIRC3, SENP1, KLHL20, OASL, USP21, MPND, HECW1, GGA2, DCAF10, JOSD2, UBA3, SPSB4, SENP6, TRIM47, BTRC, RHBDD3, EIF3F, MINDY3, ERCC8, UBE3C, TNFAIP1, TRIM45, EIF3H, FBXO44, FBXL20, TRIM41, RNF43, RNF123, TRIM28, RYBP, UBE2S, USP38, USP3, RBBP4, AP1G2, UBE2O, USP49, WDR26, FXN, PELI1, AMFR, NAE1, UBR1, TRIM36, DZIP3, UBE2I, BRWD1, VPS18, RNF38, HOXB4, PELI3, KCTD21, IKBKG, TMF1, FBXW4, ASB11, USP20, TRIM33, ABTB1, FBXO15, UBE4B, PARD6G, ZMIZ1, ZNRF2, FANCD2, ZRANB3, DCAF6, UBL4A, USP14, FBXL5, RNF2, NOD1, UBE2G1, WDR12, ANAPC11, HECTD1, USP48, NEDD4L, TRIM15, TRIM68, TRAF3, SDCBP, FAN1, ANAPC4, USP9X, UBR2, RNFT1, UBE2L6, SUMO1, ATXN3, FBXO4, MDM2, UBE2D2, CBLL2, UBE3D, UBXN2A, DCUN1D3, USP42, UBE2W, LATS1, RNF139, TRIM50, PRKN, TNFAIP3, MID2, USP40, BIN1, RNF138, ANKRD13D, LITAF, ZBTB18, OTUD6A, CDCA3, UBE2Z, MAP1LC3B, RNF122, MAP3K5, RNF20, RANBP2, RNF8, ANAPC7, RNF41, SENP8, CD2AP, ESR1, RNF19A, USP1, PJA1, RNF128, POLK, SUMO4, USP13, FBXO17, USP16, POLH, DCAF4, AUP1, PHRF1, RNF141, RNF213, USP53, VPS36, UBL7, UBXN6, CDC16, UBA7, KLHL21, CISH, PAFAH1B1, UBE2E3, USP19, KCTD7, SOCS3, ATG12, RNF216, FBXW2, RFFL, MSL2, PIAS3, UBR5, RNF10, UBAP2L, RNF14, BFAR, RNF7, ZC3HC1, RFPL4A, RNF31, CBX4, NUP43, UBA5, GNB2, CUL2, FBXL7, MAP1LC3C, USP2, KLHL40, USP22, STAM2, CUL1, TLE1, NUB1, MAP2K5, UBE2B, UBE2T, RNF150, RNF130, UBXN4, MIB1, CHFR, DCAF16, RNF11, NOD2, ASB4, ZFP91, BAG1, MAP3K3, USP4, FBXO45, SNRNP40, UBE2V2, SPOP, DCUN1D5, TFG, TRIM4, UBQLN3, COPS5, SF3A1, RBCK1, MDM4, JOSD1, HGS, RIGI, HDAC4, COPS6, UBE2K, PDLIM2, UBLCP1, WDR5B, OTUD5, USP26, VCPIP1, USP10, E4F1, ANKIB1, BIRC2, UBE2D4, STUB1, NCK2, FAF2, TRIM3, RNF34, PCGF5, PLAA, RABGEF1, SOCS5, PHIP, FEM1B, UBE2J1, FBXO8, RC3H1, BAG6, UBXN7, UCHL5, RNF115, MYSM1, PEX2, UFSP2, DCAF17, FBXO9, FBXL14, ASB15, DTL, TRAF7, RBBP5, VHL, KCMF1, UBE2H, UBE4A, SOCS6, RPS27A, ANAPC1, MAP3K2, HERC5, GABARAPL1, LCK, ITCH, ASB12, RAD23B, EP300, FAF1, SPSB2, USP15, SYVN1, ERCC6, TBL1XR1, KMT2B, KDM2B, TAB2, UBE3A, ZNRF1, KLHL22, VCP, CUL7, TRIM26, USP32, LTN1, LNX1, SIK3, USP33, EPS15, KLHL10, SH3KBP1, UBE2L3, KBTBD7, SUMO2, DCAF15, TRIM37, PSEN2, UBE2M, KCTD5, TRAF3IP2, TAX1BP1, FBXL3, HDAC6, STC1, PPARG, MYCBP2, PJA2, TNK2, FBXL19, FBXO42, AREL1, GGA3, TRIM59, FBXO6, TLE3, SOCS4, NFX1, ASB3, KLHL11, IFIH1, DCAF13, CORO7, DTX4, PRPF19, FBXL6, HERC6, TRIM40, PIAS4, PARP11, UBE2D3, TRIM5, USP18, MARK1, UBAC2, SOCS7, UBQLN1, HERC3, UCHL1, USP28, FBXO27, ASB9, TDRD3, PARD6A, SHARPIN, MUL1, SPSB1, KLHL12, AMPH, ASB8, TRIM31, PEX10, ZNRF4, FBXO10, FBXO30, SH3RF3, GAN, RNF133, TRIM17, PDZRN3, TRIM54, ASB7, CUL4B, IRF2BP1, KLHL7, CREBBP, UBE2Q2, SMU1, TNIP3, UFM1, UBQLN4, BRCC3, WDR53, OTUD1, CUL3, ELOB, AMBRA1, RNF187, UBASH3A, GABARAP, RNF121, FBXL17, MAP3K1, WSB1, DCAF5, CADPS2, PCGF1, SOCS1, FBXO2, FBXL12, NHLRC1, RNF166, KLHL3, UBAP1, UBE2A, UBASH3B, RACK1, CIAO1, CUEDC2, USP34, USP30, TRIM73, UBA2, OTUD3, RAD23A, RNF125, TRIM43, SLX4, UBXN1, CDC26, ANAPC13, RNF114, USP51, RNF26, RNF144B, PCGF6, CSTF1, PML, TRIM74, TRAF5, UFSP1, PPP2CA, DDB2, RHOBTB2, MARK3, UBE2U, DTX3L, SUMO3, SHPRH, UBA1, HECTD3, CDC27, SPRTN, VPS41, TRIM62, TNIP2, TRIM63, PPARA, UHRF1, SQSTM1, NACC1, HERC4, ANKRD13A, RNF111, UBE2R2, BARD1, RCBTB1, TTC3, RNF181, TRIM56, KLHL9, POC1B, USP35, KCTD13, KAT2B, YOD1, RLIM, FBXL15, RICTOR, AURKA, PRKCI, RNF152, RNF180, UBXN8, USP11, UFC1, HERC1, KBTBD13, GGA1, TRIM22, KLHL2
